Source: Rummagene, which extracts columns of genes from supplementary tables. Genes are given as human symbols even where the study used another organism, and not in the table's order.

Genes (7): C3 C4A C5 C6 C7 CD4 SLC25A5
Column: fnhum-09-00706.nxml--Level_of_Lesion
Caption: Declaration of Helsinki. The local Toledo Paraplegics Hospital Clinical Ethical Committee approved this study (07/05/20**1**)  Individual iSCI patients' descriptionC5T9T10T4C3C6T3C7C4

Paper: PMC4707299
